Paper: PMC7575565
Source: Rummagene, which extracts columns of genes from supplementary tables. Genes are given as human symbols even where the study used another organism, and not in the table's order.

Column: 41419_2020_3096_MOESM1_ESM.doc-0-Genes
Caption: STAT3 contributes to uncontrolled cell proliferation, angiogenesis, apoptotic resistance, and prosurvival effects in cancer cells**1**  Supplementary Table, figure legend and method
Genes (6): HGF, MMP14, MMP2, RNF180, STAT3, VEGFD
